Paper: PMC6160490
Source: Rummagene, which extracts columns of genes from supplementary tables. Genes are given as human symbols even where the study used another organism, and not in the table's order.

Column: 41419_2018_1042_MOESM1_ESM.docx-0-ΔNp73
Caption: AML, excluding acute promyelocytic leukemia, patients at diagnosis. AML characteristics are presented in Table **S1**  Supplementary Information
Genes (14): BMP2, BMP4, BMPR1A, BMPR1B, BMPR2, HPRT1, ID1, ID3, NANOG, POU5F1, RUNX1, RUNX2, SOX2, TBP
